Paper: PMC9569083
Gene lists read by software from the paper's tables and supplementary files (Rummagene). Names were converted to human gene symbols, whatever the organism studied; row order is not kept.

Column: 40164_2022_Article_325.nxml--Gene_Symbol
Caption: genes associated with human tumors, which have been published and indexed in the COSMIC, MDG1**2**  Potential driver mutations in pGI-DLBCLTP53P2RY8KMT2DMUC16CSMD3FAT4CCND3HIST1H1CCARD11MYCLRP1BB2MTET2FOXO1EBF1BTG1SETD1BBCRCOL3A1DDX3XAHNAK2PIM1ID3DNM2PTPN6FAT1ROBO2NFKBIABCL7ASGK1ZEB2MEF2BPRDM1CD79BNFKBIESOCS1FAT3CHD4NCOR2ZFP36L2DSTKIAA1549AHNAKGNAQTBL1XR1HLA-BBRAFACTBPLECSYNE1DCCROS1ARID1ATNFRSF14STAT3PIK3CDFAM135BTRIOTRIM24UBR5FAM47CLRRK2GRIN2AFBN2NEBIRS2PRKCDACTG1KALRNBIRC6CLTCAPCPTENCXCR4JMJD1CFASBCL6PCBP1BCL11BPTPRBCIITAHGFIRF4NINRARATRRAPMAP2K1KMT2CPABPC1PIK3CBCBLBMDN1RAB11FIP5FIP1L1CFHKDM6BMYCNCAMTA1TCF7PDGFRATET1ARHGAP32SFRP4PRRC2ANTRK2HSP90AB1KRASPCM1SMARCA4CHD8NCOR1ZFP36L1MKI67RGPD3FBXO11LRIG3NFATC2KITCREBBPTCL1AMSH3SF3B1PRKCBZNF91BCLAF1MAP3K4FGFR4FGFR2PRPF8SPENSPEGPDE4DIPAFF3SALL4ANKRD11TFDP1INPP4BMICAL1SIN3AHLA-ATFEBKIAA1109TNFAIP3TP63PTPRDCLTCL1ZMYM3MGANSD1CSF1RMEGF6HIST1H3BADCY1RETEPHA7EPHA3RBM15ZNF521CNTNAP2RASA1PTPRCCADEPS15EXT2RAG1CDH10ZFHX3MTOREP300CNBD1ABCB1CTNNA2NOTCH1IKBKBMYO5ASTRNNRG1MALT1PHF6NAV3MYCBP2NBEAHSP90AA1CHD7PIK3CGHIST1H4IHSPA8NUP98XPACEP89XPO1CSDE1TTKCOL1A1ZEB1ITGAVZNF703ERBB2IPARHGEF12MUC1EWSR1AHCTF1RPL22SIX2PRXARID2SETELK4TRIM7FBXW7TGFBR2SH3PXD2ASVILPHLDA1NBPF10PBX1ARHGAP35PTCH1CUL1CDX2PTPN13IRS4DMDPPM1DSRSF2RALGAPA1EIF1AXMED12NTRK3MED13ARHGAP26SRGAP3ACSL6FLI1CHD2POLGDDX5MN1PRDM16POT1ARHGAP5SOS1KIF20BTSHZ2EIF3EBCL2L12KAT6ACDH11BAP1UBE4AJAK2N4BP2GRM3ZNF384AKAP9EEF1A1PBRM1ERC1ERGMYOD1CDK12A1CFWT1BARD1BAZ1AFN1FUBP1PRRX1ATRBRIP1FLT1FANCFPTK6MSH6SPECC1PRKCIMATKACKR3ERBB3IDH2FGFR3FGFR1AFF4MAP1 BEPB41L3TPRGNASRBMXAFF1CDKN2CWHSC1L1GOT2LYNMGMTPMS1PMS2LHFPAMER1NACAFGF4FGF3HOXD11SMCHD1JAZF1BCORADAM10G3BP1BCL10CDKN1BSETBP1AKT1PSIP1CCDC6ARHGEF10RELCOL2A1TSC1SMC3ARID5BIGF1RHNF1AE2F3ARHGEF6CDH1KIFC3ARHGEF10LNEK8FAM129BIL7RMYH9CYLDCASC5NUTM1SOX17BRCA1BRCA2WNK2P4HBARNTBCL3RNF213DOCK209-Sep05-SepDCAF12L2NEDD4LRAP1GDS1RPP38CTNND2ATRXRAD51BTP53BP1PICALMBCL2ASXL2SMC1ATLR4KDM6AMETDNM3BCL11AGATA3RPN1EPPK1AXLCBLPRDM2GIGYF2NR4A2MITFRPTORCNOT3BRD3SPTAN1PPFIBP1MKL1FANCD2ZBTB16DOCK4SND1ERCC3USP6HIP1INTS1TGOLN2IDH1PTPRKGMPSATICFOXA2CDKN2ASKICCR7FOSL2PWWP2ADDR2CD274CDH17FANCAARID1BNIPBLKMT2AANKRD6CTNND1MACF1PABPC4PREX2ZNRF3ETV1ETV5TAF1HOXA11ABL2POLD1HMGA2MSNZRSR2
Genes (414): FGF4, BIRC6, ARHGAP26, FAS, AXL, CFH, TGFBR2, APC, ELK4, JAZF1, CTNND2, LHFPL6, MYH9, RAP1GDS1, INPP4B, NSD3, CTNND1, ACSL6, TRIO, ARHGAP32, ERBB3, TP63, HNF1A, MICAL1, NOTCH1, NCOR1, ETV1, CHD8, ARHGAP35, GNAS, CDKN2A, ANKRD11, EPB41L3, PIK3CG, ADCY1, AHNAK2, NEK8, E2F3, PLEC, IDH1, ERCC3, SKI, CLTC, CD79B, PMS1, HGF, CSF1R, ARNT, UBE4A, GATA3, ZFP36L1, FGF3, PABPC1, KMT2D, CHD4, FLI1, ERBIN, IGF1R, AKAP9, MYCN, MAP2K1, EPHA7, SRSF2, MEGF6, TFEB, SIX2, FN1, SYNE1, EBF1, AFF3, CEP89, NRG1, N4BP2, MUC1, PSIP1, ROBO2, GNAQ, TPR, ERC1, ARHGEF12, ZRSR2, ZEB1, DDX3X, MYOD1, P2RY8, FOXA2, HSP90AA1, RPL22, ATR, MSN, PBRM1, LYN, SETBP1, NACA, SFRP4, PIK3CB, WT1, ARID1A, MAP3K4, MET, STAT3, TBL1XR1, KDM6B, A1CF, PMS2, H1-2, KALRN, CDH1, ARHGEF10L, B2M, PTPN13, BRCA2, ZNF384, MITF, MGMT, AMER1, ZNF91, SOS1, ARID5B, CAD, UBR5, TRRAP, SMC1A, BCOR, GMPS, POT1, PRKCI, LRRK2, GIGYF2, FOXO1, TCF7, CNTNAP2, LRP1B, H4C9, BARD1, PHF6, FBXO11, ID3, PHLDA1, PTPN6, MGA, PBX1, FGFR1, ETV5, IRS4, MALT1, SIN3A, TTK, ARHGEF6, CAMTA1, TAF1, PIK3CD, ANKRD6, SPEN, NEB, TGOLN2, ITGAV, CCDC6, ABL2, SOX17, BCL7A, DOCK2, SMCHD1, MRTFA, TSHZ2, HOXD11, MYC, MKI67, BLTP1, DNM3, SPECC1, PDE4DIP, CARD11, USP6, MTOR, DCAF12L2, DDR2, COL3A1, TLR4, PRRC2A, BRD3, DOCK4, SND1, FBN2, CLTCL1, BRAF, PPFIBP1, ABCB1, HIP1, COL1A1, PIM1, KIFC3, CNOT3, PRKCD, EXT2, BCR, NIN, CBL, XPO1, IDH2, CDKN1B, BTG1, PTPRB, ARID2, CYLD, FANCF, NTRK2, MSH3, RAD51B, NUTM1, IL7R, ATIC, FIP1L1, TET2, EEF1A1, RASA1, SRGAP3, NSD1, PDGFRA, CDH10, CDH11, AFF4, ZNF521, NIPBL, SALL4, DDX5, FLT1, FUBP1, RAB11FIP5, CSMD3, PRKCB, FAT1, PTPRD, ATRX, SPEG, PCM1, KAT6A, BAP1, GRM3, TP53BP1, SMARCA4, CXCR4, FAT3, MN1, PTCH1, ZFP36L2, ZNF703, EIF1AX, RALGAPA1, CBLB, MYO5A, HLA-B, NTRK3, DST, CSDE1, BCLAF1, CUL1, COL2A1, RNF213, PRPF8, ZBTB16, ZMYM3, LRIG3, TP53, SOCS1, HLA-A, ACTG1, FGFR3, FAT4, PREX2, CREBBP, BAZ1A, FAM135B, BCL6, CDK12, PTK6, FOSL2, EIF3E, EP300, NR4A2, FANCA, RBMX, KIT, KRAS, PRX, NFATC2, ROS1, ACTB, BRCA1, CIITA, MDN1, HSP90AB1, BCL11B, CHD7, INTS1, RAG1, BCL2L12, DCC, ZFHX3, XPA, MED13, PRDM16, NBPF10, ARHGAP5, SF3B1, CHD2, BCL10, SH3PXD2A, KDM6A, SGK1, SPTAN1, RPN1, SET, NAV3, BCL11A, RBM15, PTEN, ACKR3, MED12, AHNAK, TET1, FBXW7, MACF1, MYCBP2, TRIM24, EPPK1, ZNRF3, CCND3, ZEB2, BCL2, PPM1D, CDH17, RPTOR, SMC3, P4HB, RARA, MSH6, NBEA, BCL3, TNFAIP3, NCOR2, TSC1, RGPD3, PWWP2A, IRS2, STRN, MEF2B, PTPRC, KNL1, DMD, TRIM7, DNM2, RPP38, TCL1A, HMGA2, REL, KIF20B, EPS15, HOXA11, KIAA1549, GRIN2A, PTPRK, BRIP1, MUC16, CTNNA2, RET, AFF1, CDKN2C, SETD1B, AKT1, WNK2, FAM47C, G3BP1, CNBD1, FGFR2, GOT2, NEDD4L, NFKBIE, POLD1, PRDM2, ASXL2, KMT2C, PRRX1, POLG, EWSR1, NIBAN2, CCR7, JAK2, HSPA8, MATK, ADAM10, ERG, NUP98, ARID1B, KMT2A, TNFRSF14, PABPC4, FANCD2, CD274, PICALM, IKBKB, JMJD1C, AHCTF1, H3C2, PCBP1, SVIL, IRF4, PRDM1, FGFR4, ARHGEF10, CDX2, NFKBIA, EPHA3, TFDP1
